Paper: PMC3713788
Gene lists read by software from the paper's tables and supplementary files (Rummagene). Names were converted to human gene symbols, whatever the organism studied; row order is not kept.

Column: v1.xml-TABLE_1-Decreased_mRNA_withIncreased_miRNA
Genes (10): CCND2, FAS, HBEGF, UHRF1, IL1A, IL13, TNFRSF1B, TNF, HMGB3, SMAD7

Column: v1.xml-TABLE_1-Unnamed_2
Genes (11): HYCC1, BMPR2, CCNG1, BCL2, NBEA, MNT, NRP1, EPHB4, MAF, NBR1, MEF2A
